Gene lists read by software from the paper's tables and supplementary files (Rummagene). Names were converted to human gene symbols, whatever the organism studied; row order is not kept.

Genes (40): CSK, CD247, KCNA5, MIF, BLK, PTPN22, TNFAIP3, PLCL2, SOX5, ATG5, EHF, TNIP1, CCR6, NMNAT2, STAT4, FAS, RHOB, TLR2, IL12RB2, PLD4, IRF7, BLTP3A, TBX21, IL23R, JAZF1, KIAA0319L, IL12A, PSD3, TNFSF4, IKZF3, IRF5, IRF8, IRAK1, IL12RB1, PPARG, GRB10, CD226, VCAM1, NLRP1, IL2RA
Column: corhe-27-521.nxml--Gene_region
Caption: evidence for the role of genetic variation in the pathogenesis SSc has emerged. Until 20**1**  Genetic regions associated with systemic sclerosis, including evidence for sharing with autoimmune diseases, for natural selection, and implicated agent of selectionKIAA0319LIL12RB2 *IL23RVCAM1PTPN22CD247 *TNFSF4 *NMNAT2RHOBSTAT4 *PPARGPLCL2DNASE1L3-PXK *IL12A *TLR2BANK1-NFKB1TNIP1 *HLA region *UHRF1BP1ATG5 *TNFAIP3 *CCR6JAZF1GRB10IRF5 *BLK *PSD3IL2RAFASIRF7EHFTREH-DDX6KCNA5SOX5RPL41-ESYT1PLD4CSK *IRF8 *NLRP1IKZF3TBX21CD226IL12RB1 *MIFIRAK1

Paper: PMC4608482
